Paper: PMC6109517
Source: Rummagene, which extracts columns of genes from supplementary tables. Genes are given as human symbols even where the study used another organism, and not in the table's order.

Column: 4390789.f3.xlsx-DMRs_SLE-overlapping_promoters
Caption: Additional File 3: the DMVs of each disease were listed in this document (.xlsx)  Click here for additional data file
Genes (36): IFI30 TGFBI TNFAIP2 GDF2 TBX21 IRS2 TNF CXCL2 IL10RA F2RL1 IRF5 TNFRSF1A CD40 TRAF5 LTA TNFSF13 LTB CCR6 SEPTIN9 LITAF INSYN2A CX3CR1 AZU1 AIF1 MX1 SOCS1 LGALS3BP IL21R NLRC5 CMTM5 IRF7 LTBR OAS3 CCL11 OAS2 IL32

Column: 4390789.f3.xlsx-DMRs_pSS-overlapping_promoters
Caption: Additional File 3: the DMVs of each disease were listed in this document (.xlsx)  Click here for additional data file
Genes (111): NFKBIZ CRADD IL20RA AZU1 NFATC1 KLF10 TMEM88 GDF7 CEBPD LILRB4 CCR6 CXCR5 IRF8 GDF10 CMTM1 NUP85 SEPTIN9 CRP TOLLIP KDM6B IL21R FADD MAPK14 NODAL AIF1 OAS2 CXCL5 MAP2K6 CCL11 IFNGR2 IRS2 IL10RA FFAR2 MACROD1 TGFBR3 EREG IL1B SOCS5 TLR9 IL32 NR1H2 ARTN STING1 IL34 IRF6 IL36R AXL TGFB3 OCLN CCL24 NLRC5 NOG TNFSF13 BAMBI PTGDR TNFAIP2 TNFRSF1A HSP90AB1 RPS6KA4 IFNGR1 CX3CR1 TNF MAPK11 TYK2 XIAP ELMO1 LTBP4 PTPN1 CSF2 LST1 LITAF FBRS TNFSF13B CMTM5 P2RY6 XPNPEP2 DAPK1 LTB SMAD3 TGFBRAP1 PSMB9 TGFBI TAFA5 LTBP3 IL18BP IL3 OSM F2RL1 ESM1 IL15 DCN PF4 USP2 TSC22D1 PSMB11 C3 TSLP GDNF IRF1 IRF2BP2 PMEPA1 BMP8A LTBR IFITM5 CXCR4 NLRP3 ELANE LEP GDF2 MX1 GTPBP1

Column: 4390789.f3.xlsx-DMRs_RA-overlapping_promoters
Caption: Additional File 3: the DMVs of each disease were listed in this document (.xlsx)  Click here for additional data file
Genes (40): OAS2 INSYN2A ESM1 TRAF5 TBX21 LTBR IL3 DOCK1 LTB LTBP3 ELMO1 TNFSF13 CXCR5 ELANE CSF2 TNFRSF1A LEP CMTM5 LTF IL10RA TNF TNFSF13B DAPK1 AZU1 LGALS3BP AIF1 PTPN7 FFAR2 NFKBIA F2RL1 NLRP3 SEPTIN9 IFNGR2 LILRB4 IL32 IL21R LST1 TGFBI HGF CCR6

Column: 4390789.f3.xlsx-DMPs_SLE-geneid
Caption: Additional File 3: the DMVs of each disease were listed in this document (.xlsx)  Click here for additional data file
Genes (389): OSMR CCL17 PSMD2 LGALS3BP IL27RA CMTM8 IL12RB2 TGFBRAP1 TNFAIP3 PLCG2 PPP1R16B SPHK1 IL3 HAS2 IL33R SNIP1 OTUD5 LEMD3 PTGS2 CSF2 CHI3L1 GDF10 STAT5A SMAD2 IL33 TEC TSC22D1 ZFYVE9 TREM1 NFATC1 NFKB2 ESM1 TLR1 AZU1 PLA2G2D USP2 IL17RA TNFRSF13B ADAMTSL2 IFI30 NLRP7 WARS1 NOD1 BMP6 LTBP1 IFITM3 GDF6 EDAR IL19 CCL25 CALM3 TRAP1 USP18 GBP4 STAT5B TFE3 TNFRSF10A DOCK10 NR3C1 JAK2 LITAF IL1RAP CCR6 IL15 CD28 NFKBIZ HSP90AB1 TNFRSF10B TLR2 CCL18 NR1H3 NFKBIA ORM1 ZFYVE16 ELANE EDA HGF CEBPB DYNLRB1 DAP3 ITGA4 NUP85 TNFAIP2 ERG NUCB2 ITGA1 CCL28 GBP2 PSMB11 JAK1 IL17D IL17F BGN SOCS3 CCL3 IRF5 NFE2L2 LIFR AMACR IL27 CMTM1 MAP2K6 LEPR FFAR2 CLEC5A CCR4 SNX6 IL34 CMTM2 FREM1 IL15RA SEPTIN9 ACVR2A CCR7 NLRP4 PSMB7 MKNK1 CMTM4 GDF11 IL22RA1 RIPK3 IL6R PTPN7 MAPKAPK2 TNFRSF17 NLRP12 HAVCR2 PTPN1 IL5 OTUB1 LTBR BMP4 PCGF2 GPI SAMHD1 LTF TAFA3 HRH4 LTBP3 PSMB8 TNFSF10 STAT4 CRLF1 TGFBR3 HERC5 IRF8 MAP2K7 TCF7L1 OAS2 CCR8 OPRL1 IL7R ADAM17 TNF IL25 LTBP2 C3 HMGB1 NRTN TNFSF13B IL21R RNASEH2A VCAM1 AMH LILRB2 ACVR1 LTB CXCL3 CCL20 IP6K2 OSM TAFA2 TSKS LTA IFNGR1 GDNF PCSK6 OAS1 ARTN CCR9 FCAR IRF4 GTPBP1 BIRC2 FPR1 F2RL1 TOLLIP IL1R1 SULF2 JAK3 TLR4 PLA2G10 SAA1 NR1H2 IGF2R PMEPA1 IFI6 IER3 IFRD1 BMP7 XIAP CXCL13 ANXA1 NLRC5 CXCL1 PTGES TNFRSF1A BMP5 USP15 TNFAIP1 IL12B SMAD3 PSMB9 SPPL2B UBA7 CD164 PTGDR NOS2 TAFA5 APOL3 SOCS1 BMP2 IL20RA FKBP4 HP SLC11A1 AGER IL17RC TLR5 TRAF5 RTEL1 IRF1 NFATC4 TLR7 KLF10 FAM3A CCL13 IRS2 IRF2 LEP EPO CCL8 IFIT1 CD74 INHBB KLF2 XPNPEP2 SELL TNFSF11 AXL SPP1 MRAS LILRA5 ULBP2 IRF7 CD109 DAZAP2 STAT6 MLKL LILRB4 CRADD A2M IRF2BP2 MX1 CMTM7 BMP8A FBXL19 IL31RA IFNAR2 DOCK1 ENG ITGB6 CHUK TREM2 TLR9 RNF41 CEBPD LEFTY2 NLRP3 KDM6B CXCL2 MIF IL1RN TLR6 TNFRSF21 CD40 RNF111 C5 CXCR2 RPS6KA4 LIF IL38 IL2 STAT2 TYK2 SP140 TRIM22 PYHIN1 CCR1 NLRC3 MAPK11 SOCS2 OAS3 ISG15 CHRDL2 DDX60L IL12A CCL5 TIRAP VPS39 EBI3 CXCR5 TSLP S100A8 PTPRC IFNGR2 OCLN TRIM68 TGFB2 P2RY6 IL20 TGFB1 DOCK2 SOCS5 CASP1 CD274 CXCL14 TRAF3IP2 MX2 STAT3 CTF1 CMTM6 LEFTY1 GDF7 MAPK14 SCUBE3 CCRL2 SELPLG ABCF1 IFI16 FURIN INHBC PF4V1 IRF6 UGDH CCR3 TAX1BP1 NSMAF IL18BP TNFRSF6B LST1 TGFB3 TRIB2 IER3IP1 NMI IL17C INHBE CD70 CXCL5 ALB SKIL IL23A ELMO1 ATG16L1 FBRS IL10RA PYCARD CCR2 ALOX5 MAVS PPBP CSF1 NFKB1 TSC22D3 CCL22 PRDM1 BMP8B BIRC3 CX3CR1 CXCR4 IL6ST TNFSF9 CRIM1 STAT1 LTBP4 HAS1 TBX21 OPTN DAPK1

Column: 4390789.f3.xlsx-DMPs_RA-geneid
Caption: Additional File 3: the DMVs of each disease were listed in this document (.xlsx)  Click here for additional data file
Genes (559): CHI3L1 TFE3 TNFSF18 SMPD4 ALB SMAD5 CD40 IL15RA CCL24 FBXL19 CCL22 ERG CRP TNFSF4 MKNK1 IL33 DENND4A CCL17 NLRP4 IL26 NLRP10 AREG TOR1AIP2 HMGB1 C3 CSF2 TRAF6 MLKL PSMD2 ELANE TNFRSF1A IL17RA CXCL14 PLA2G2D TIRAP JAK1 LILRB4 TLR3 CD164 IL22RA2 IRF4 IL1RAP IL15 EDA2R TSKS IL27RA RTEL1 NOD1 TLR5 PTPRC BGN GPI NUCB2 NRTN CD80 ABCF1 PTGES BMP4 XCR1 CRIM1 ACVR2A PI3 ITGA4 AIMP1 JAK3 AMBP CALM3 SOCS2 UBA7 CRLF1 IL18R1 NLRC4 TNFRSF21 MRAS IL18 IFI16 SAMHD1 BIRC2 CD274 IRF1 LIFR IFI6 CCL11 OTOL1 LIF IL5 CXCR5 RPS6KA4 IL34 TAFA5 INHBE TGFB2 MX2 GPR15 IL12B TBX21 ARTN AGT IL33R IL11 GDF3 IL17RB HSP90AB1 CCL18 ENG CCR7 TRAP1 STAT1 RNASEH2A ELAC2 SLC11A1 PSME1 CXCL5 LGALS3BP LILRA5 TRIB2 SEPTIN9 IRF3 MAVS IL17A CXCL17 DAPK1 CCL7 CMTM1 STAT4 CLEC5A CASP1 CXCR4 NOG SIVA1 BMP8B IL10RA GDNF BMP7 CXCL3 ISG15 ELMO1 LEFTY2 LEMD3 IL1A C5 TAFA4 IL11RA ALOX5AP CCNB2 CMTM5 TLR4 TAFA1 IL21 SPPL2B PPP1R16B CCL8 MNDA IL31RA BAG4 CMTM8 CCL28 NLRC5 IL6 CCL27 TAFA3 TNFRSF10A CMTM6 IL24 TAFA2 IL1R1 GTPBP1 PTPN1 CCR10 LILRB1 IL9 CTF1 SMAD2 USP18 PMEPA1 CKLF IFITM3 NFATC4 TCF7L1 SCUBE3 TOLLIP CMTM4 CCL1 BMP2 RNF111 IRF7 NFKB2 PF4V1 ULBP2 DAZAP2 LEFTY1 MEP1B IL20RA CCR4 PYHIN1 SIKE1 KLRB1 MAPKAPK5 CCR3 CMTM3 SIRT6 PLA2G4A TICAM1 IL17C JAK2 HPGD ESM1 INHBA BMP8A CCL3 IL19 VPS39 INHBC TLR6 TNFSF10 OPTN RNF41 SP140 OAS2 CXCR2 IL3 IL17B IL17D KLRF1 ABCE1 FXYD5 WARS1 IFRD1 ALOX5 OSMR STAT6 IL18BP ADAMTSL2 EDA BMP5 IFI30 IL10 SPP1 CCL23 TEC PTGES2 MAPKBP1 EDAR PLCG2 CMTM2 S100A8 GBP1 RIPK3 STING1 CCL19 NODAL MAP2K7 SULF2 IFNG CCR5 YARS1 IL1RN OAS1 IER3 GBP4 CCL21 TNFAIP1 NFKBIA ITGB6 CCL26 ADAM15 MSTN CX3CR1 MMRN2 DAP HERC5 USP2 CARD8 CXCL9 IRF8 IL17RC IL5RA ZFYVE9 CCL5 MAPKAPK2 ORM1 NFKB1 KDM5A SKIL DOCK2 OSM FAM3A LTA IL18RAP IL38 LTBR CEBPD LTBP2 PIBF1 CCR8 TREM1 IRF2 IRF2BP2 ADAM17 DNAJC3 MAP2K6 TNFSF8 MAPK13 PTGDR STAT2 CSF3 PSMB10 CLEC4E TSC22D3 DAP3 CD163 PTAFR APOL3 FREM1 STAT5B PSMB7 TGFBI TBC1D3B USP15 KDM6B TNFRSF6B CCR9 CCRL2 XCL1 GDF6 BAMBI NFATC1 SAA1 NLRP7 CD28 CD74 GDF5 NMI CEMIP2 INHBB IL23A MX1 GDF7 IL22RA1 TLR1 ORM2 CCL16 NSMAF IL1B TANK PSMB9 IFNAR1 AXL TRAF5 CCL13 KLRD1 AZU1 IL21R CCL4 LTF TSLP BMP10 TSC22D1 STAT3 CSF1 IL27 AIF1 IL6ST NR3C1 GDF11 DCN PCGF2 HP ZFYVE16 FPR1 FKBP4 LTBP4 CMTM7 IL2 TNFRSF13B IFIH1 IFNAR2 LST1 REL IL13 SELL MAPK11 HGF OAS3 FURIN IL6R KLF14 TNFSF15 LTBP3 P2RY6 CXCL1 IL25 GDF15 IRF6 NR1H3 PCSK6 F2RL1 SMAD3 NOS2 SNX6 PLA2G10 MAPK14 IL17F CASP5 EBI3 IL36R PPBP CER1 IP6K2 TLR7 GDF2 HAS2 MYD88 CXCL13 TGFB1 IL32 ANXA1 CCR2 RNASEL RPL23A CHUK LILRB2 TRIM22 A2M NR1H2 GBP7 BIRC3 IRF5 NLRC3 GDF10 SNIP1 TNFRSF17 CXCL12 SELPLG IFNGR1 SOCS5 KLF2 LTB TRAF3IP2 TRIM68 IL4 CASP12 ACVR2B CCL25 ZBP1 SELE ACVR1 TNFSF11 ATG16L1 PSPN TNFAIP3 BMP6 AGER NLRP3 OCLN IL7 MPL TRPC5 LTBP1 NFKBIZ IL7R TNFSF9 PSMB11 NLRP12 MIF EPO PYCARD IFIT1 LITAF HRH4 CCL2 CCR1 HAVCR2 TGFBRAP1 NFE2L2 IL20 TNFRSF10B NUP85 CD109 TLR9 SCGB1A1 IFNGR2 IRS2 AMH EREG IL12A PF4 NMRAL1 FCAR BMP3 PTPN7 PTGS2 BMP15 TNFAIP6 TPSAB1 BCL2A1 XIAP HAS1 DOCK1 TNFSF13B SOCS1 IL16 XPNPEP2 IFITM5 CCR6 GBP6 FASLG UGDH CD70 CRADD CEBPB GBP5 TGFB3 TREM2 IL1R2 TYK2 PRDM1 LEP CXCL2 IGF2R DOCK10 PSMB8 FADD LEPR KLF10 ROCK1 GBP2 TAX1BP1 TLR10 CHRDL2 TGFBR3 TNFAIP2 TNFSF14 DDX60L SARNP OPRL1 ITGA1 SOCS3 PPARA IL12RB2 CCL20 TLR2 STAT5A TNF AGR2 SPHK1 GDF9 IER3IP1 IL10RB FFAR2 OTUB1 FBRS ACVR1B DYNLRB1 GZMB AMACR CAMP CSF1R VCAM1

Column: 4390789.f3.xlsx-DMPs_pSS-geneid
Caption: Additional File 3: the DMVs of each disease were listed in this document (.xlsx)  Click here for additional data file
Genes (537): TRPC5 PYHIN1 PTGES2 NLRP12 TYK2 AMBP EPO TRAF3IP2 NR1H3 CSF1R CCL11 IRF4 LTBP1 IFNGR1 STING1 CCL5 CXCL12 NR1H2 NSMAF MX2 MMRN2 ACVR1B BMP10 HAS1 NFATC1 LTBP2 TAX1BP1 SPP1 GBP2 IGF2R EREG IL12A TLR9 TSKS TNFRSF17 RTEL1 GDF5 PSMD2 BMP6 ENG TAFA2 HRH4 BAG4 PSMB10 PLA2G2D CSF3 PTAFR JAK3 IL17RC NLRP7 ACVR1 OPRL1 AIMP1 PLA2G4A AXL IL25 MNDA TGFBI CMTM5 SNX6 A2M IRS2 CXCL3 FPR1 DOCK1 CCL13 BMP15 HMGB1 GPR15 MRAS GDF9 CASP12 ELMO1 BAMBI TNFRSF10B CLEC5A TAFA3 FURIN SCUBE3 IL18BP IRF8 UBA7 ITGB6 IL17RB SOCS5 IRF1 IL18R1 TOLLIP IL6ST ELANE GBP5 CHRDL2 XPNPEP2 GZMB IL22RA1 P2RY6 CMTM7 CCL2 NFKBIA CRIM1 IL22RA2 NLRC4 CD274 PPP1R16B CASP5 CLEC4E KDM5A IRF6 FASLG CCR8 TSLP LILRA5 CRADD BMP3 TAFA4 IFI6 INHBC OCLN TNFSF4 USP18 CALM3 STAT5A LGALS3BP MAPK13 USP15 MKNK1 FKBP4 AMH BIRC2 CCR9 SARNP NR3C1 IL19 MIF ACVR2B PSMB7 STAT1 SAA1 IFRD1 CCL8 IL12RB2 PPARA CHUK TRIB2 LEMD3 TNFAIP6 BMP5 DAP3 TREM2 IL10 IER3 XCR1 TRIM22 IL18RAP TLR3 ELAC2 STAT4 IL32 ISG15 NLRP3 CKLF NFE2L2 CXCL17 STAT3 ORM1 NRTN NFKB2 NOD1 NLRC5 TANK CCR2 C3 TSC22D1 ATG16L1 AGER TBC1D3B DAPK1 NFKBIZ VPS39 IL34 RNASEL F2RL1 BMP8A DCN PSMB9 KLF10 CCL27 IL1RN GDF11 TNFSF18 CMTM2 CSF2 STAT5B SIVA1 XIAP ABCE1 CRP ABCF1 CXCL13 SLC11A1 SOCS2 PTPRC IL24 TNF CD163 KLF2 CCL20 MAPKBP1 FAM3A AGR2 VCAM1 OTUB1 NUP85 TEC CCR1 BIRC3 PCGF2 IFNGR2 IRF3 ESM1 EBI3 TGFB2 LIFR SCGB1A1 TGFB1 LEPR PTGDR ANXA1 SMPD4 FFAR2 MAPK14 OSM CCR3 DDX60L CEBPB GBP7 IL27 TREM1 MLKL TLR2 STAT6 CCL17 HERC5 PSPN AMACR JAK2 ADAM17 HPGD PTGS2 SELL NMI CCR5 FXYD5 IL17A CCR6 IL5 PSMB11 ZBP1 YARS1 TRAF5 LEFTY2 TGFB3 IL27RA IL1A ACVR2A UGDH NFATC4 BCL2A1 IL1R1 GPI ALOX5 IFIH1 IL10RB NOS2 SPPL2B CXCL14 LTB NODAL XCL1 NLRC3 CXCL1 CCL24 ERG IL15RA LEFTY1 CRLF1 CARD8 INHA RNF41 IL38 MAPK11 SP140 NLRP4 SULF2 WARS1 ADAM15 HGF TRIM68 PSME1 GDF7 CCL16 DENND4A TNFRSF1A IL36R IL10RA TSC22D3 MAPKAPK5 TPSAB1 CXCR2 ZFYVE16 IL1RAP LTBP4 SEPTIN9 KDM6B CEBPD SELPLG DYNLRB1 CCL21 CAMP LTBP3 PYCARD CMTM3 LTA CD109 GDF15 AGT TAFA5 CD40 ALOX5AP TIRAP CCL25 TRAF6 IL1R2 SPHK1 ITGA1 CASP1 IL6R ZFYVE9 HP SIKE1 CD28 IL26 FBXL19 IL4 TNFSF11 CCR4 PPBP BMP8B ALB DOCK2 GDNF AZU1 SNIP1 NUCB2 MAPKAPK2 TNFRSF13B APOL3 ROCK1 SOCS1 PF4 DNAJC3 ADAMTSL2 IL17D MAP2K7 TRAP1 LST1 LTBR CCL4 CCR7 NFKB1 IFI30 IFITM5 OTUD5 SOCS3 AIF1 TNFRSF21 PRDM1 IL12B TLR4 TNFAIP2 IRF5 PCSK6 DAP GDF10 CTF1 GBP4 IL2 TBX21 IL16 NLRP10 CCNB2 CCL22 AREG TNFAIP1 LEP ULBP2 IL20 IL11RA TLR6 HSP90AB1 IL18 IL21R SMAD2 EDA PMEPA1 MPL KLRD1 CCR10 PI3 GBP6 GTPBP1 TGFBR3 IFNAR2 SIRT6 CD74 IFITM3 CMTM6 INHBE TNFSF9 GDF6 CEMIP2 IFNAR1 GDF3 CD164 BMP7 SMAD3 TFE3 FADD DOCK10 SAMHD1 CX3CR1 IER3IP1 SELE INHBB LIF CCL7 MAP2K6 KLRB1 OSMR OAS3 HAVCR2 IL7 TNFAIP3 EDAR S100A8 IFIT1 ARTN IL15 OAS2 CCL18 IP6K2 LILRB1 CSF1 IL23A ITGA4 IL3 MX1 TNFSF8 MYD88 LITAF TOR1AIP2 RPS6KA4 PTPN1 CXCR5 CCRL2 CCL19 CMTM4 MAVS BMP2 IL17RA IL13 OAS1 LILRB4 IL17B IRF2 OPTN NMRAL1 IL20RA CCL3 IL17F IL5RA CCL1 IL17C TCF7L1 SKIL USP2 IL31RA TICAM1 PSMB8 BMP4 CXCL5 CXCR4 BGN FREM1 CMTM1 IL1B TLR5 TNFRSF10A IL33R CD70 TGFBRAP1 PSME2 SMAD5 TAFA1 PLCG2 RNASEH2A LTF TNFSF13B TNFSF14 NOG LILRB2 PF4V1 TLR1 GDF2 CXCL2 CD80 RNF111 IRF2BP2 TLR7 STAT2 CCL23 IRF7 ORM2 CCL28 JAK1 RIPK3 FCAR IL11 CHI3L1 IL6 FBRS PTGES CMTM8 PTPN7 IL33 REL DAZAP2

Column: 4390789.f2.xlsx-probes_of_Cytokine-Chip-geneid
Caption: Additional File 2: summary of Cytokine-Chip (.xlsx). The information of probes and the annotation of gene in Cytokine-Chip were described in this file  Click here for additional data file
Genes (565): MKNK1 OTOL1 RPL23A ALB CCL16 IL6ST CEBPD PLA2G10 EDAR MIF PF4V1 LIFR TNF CCR4 CXCL1 UGDH KLRF1 CXCL2 INHA STING1 IFITM5 NUP85 SMPD4 IL32 DOCK1 IL1RAP GBP7 MSTN TLR2 CRP IL7R CCL27 OTUD5 A2M ORM2 NOG HAS2 CD40 IFNGR2 DDX60L CAMP IL5RA OAS3 PLA2G4A SCUBE3 RNF41 IL12RB2 AGT DAP ELMO1 SMAD5 IL20 AMBP CCL1 SNIP1 F2RL1 TRIM68 TEC AMH CRADD ZFYVE9 LTA HPGD ALOX5 IRS2 IFI16 FREM1 MAPKAPK2 BMP6 TRIM22 NMI IL22RA2 HP PSMD2 IL6R NLRC4 IFNG LILRB1 TRPC5 KLF14 ACVR1B MPL NOS2 FPR1 TNFAIP1 IL1RN IL21R SARNP NFATC4 TNFRSF10A CCL17 IL1A MAPK13 TNFRSF13B IL33R IL27RA CCL5 TGFBR3 CCL28 INHBA DAP3 IL20RA GDF10 MX1 S100A8 IL16 AMACR BIRC3 TGFBI CER1 OPRL1 TLR6 DCN TRAP1 IFI6 CASP1 IL15 CCR8 TLR3 BMP4 IL24 UBA7 TIRAP TFE3 NR1H2 STAT5B LEFTY2 NFE2L2 CD28 NUCB2 IFNAR2 OAS2 ACVR2A IL31RA GBP2 SOCS3 PTAFR LTBP3 TNFSF13B CXCL5 IL17RA TNFRSF6B KDM5A SP140 IL11RA CSF3 TREM1 FFAR2 TRAF6 TNFAIP3 NLRP4 AGER RNF111 TNFSF14 LTBP2 PSMB11 DOCK2 PYHIN1 STAT2 TNFSF11 NLRC5 TANK INHBE WARS1 CXCR5 KLRD1 JAK1 GDNF CKLF CCL13 TNFRSF21 NRTN IGF2R TNFSF4 CCL2 FKBP4 DEFB114 FBRS ELANE PRDM1 CMTM3 CCR3 CCR2 IL18RAP TLR10 STAT5A YARS1 PSMB7 TAFA5 CCL25 UXT EREG CCL26 TGFB3 AZU1 CXCR2 FASLG ADAM17 GBP6 GDF3 TOR1AIP2 IFI30 CCR6 GTPBP1 GDF2 CCL18 ITGA4 LTBP1 IL17F FURIN CLEC4E PTPRC CD163 LIF IL4 CEBPB LILRB2 IL17D ABCE1 KLF2 ITGB6 BMP8A SULF2 TRIB2 NLRP10 KDM6B XCR1 ROCK1 SPP1 RTEL1 IRF8 INHBC SOCS5 SCGB1A1 CCL22 IRF1 NFKB1 CD70 ESM1 CXCR4 IL23A KLF10 TLR9 TGFB1 TNFRSF17 MAP2K6 IL12A IL1R2 RNASEH2A TREM2 IL18BP CD274 BMP3 ZFYVE16 ATG16L1 BMP8B TSC22D1 GPR15 MYD88 JAK2 DNAJC3 ABCF1 AIF1 TRAF3IP2 CRIM1 IL17C IFRD1 GPI RPS6KA4 ACVR2B MLKL REL LEFTY1 ERG INHBB EDA NFKB2 NSMAF IL25 RNASEL OAS1 TNFSF18 SNX6 IL26 IER3IP1 SIVA1 IL10RA PTGDR PSME1 IRF2 TGFB2 ADAM15 IL13 CCR10 ANXA1 NMRAL1 SEPTIN9 TLR7 CD109 IFITM3 CD74 SPPL2B ELAC2 IRF6 STAT3 PF4 PSMB8 TLR5 PPP1R16B IFNGR1 FBXL19 BMP7 VCAM1 IP6K2 EPO OPTN LTB IRF7 IFIH1 CRLF1 XCL1 CXCL13 ZBP1 CTF1 PSMB9 P2RY6 NR3C1 SELL NOD1 GDF9 IL17RC CMTM5 LEP CCL3 MX2 GBP5 TPSAB1 LTBP4 LST1 PTGS2 BMP2 FAM3A CLEC5A TAX1BP1 CCL21 IER3 IRF5 PPARA IL33 TSC22D3 PI3 SMAD2 AGR2 NLRP3 STAT4 ULBP2 RIPK3 FXYD5 TLR1 LGALS3BP SMAD3 AXL CXCL3 TNFSF15 CCR1 TYK2 CCL7 HERC5 TICAM1 IKBKG ARTN IFIT1 IL17A IL3 ISG15 IL1R1 GBP4 CALM3 IL18 TAFA3 ACVR1 LILRA5 SIKE1 PTPN1 NR1H3 FADD TNFSF9 MEP1B GDF5 NFKBIA LEMD3 IL2 DAZAP2 CD80 IL5 ITGA1 CXCL17 STAT1 CSF1R CD164 SAMHD1 OTUB1 USP18 CCR5 PYCARD HGF DAPK1 SOCS2 SLC11A1 BAMBI MMRN2 IL7 PTGES CCNB2 GDF15 AREG APOL3 TNFSF10 CASP5 IL6 TNFAIP2 TNFRSF10B PTGES2 LTBR CMTM4 OCLN IL15RA SELPLG CSF1 CMTM2 CCRL2 CCL24 PMEPA1 TSLP LEPR MAP2K7 CCL8 SOCS1 PIBF1 NFKBIZ XPNPEP2 CCL4 PSPN TGFBRAP1 IL11 BCL2A1 PCGF2 IL27 NFATC1 CMTM8 MAPKBP1 TNFRSF1A TLR4 IL10 ORM1 LTF XIAP HRH4 TNFAIP6 TAFA2 IRF4 C3 PLCG2 EBI3 USP15 CMTM6 TSKS TRAF5 LITAF DYNLRB1 IL22RA1 IL34 ALOX5AP CHUK PTPN7 HAS1 IL17RB IL9 IL17B TNFSF8 AIMP1 BMP5 HSP90AB1 GBP1 CCL11 NLRC3 PPBP EDA2R BMP10 MAVS PCSK6 OSMR IRF2BP2 MRAS CSF2 CCR7 JAK3 ENG IL19 HAVCR2 CXCL9 VPS39 CHRDL2 PSME2 ADAMTSL2 BIRC2 CMTM7 CCL23 IL1B SKIL DENND4A CARD8 CASP12 PLA2G2D TBC1D3B KLRB1 IL18R1 IRF3 NLRP7 NLRP12 SAA1 BGN MNDA NODAL CXCL14 IL21 GDF11 C5 TAFA1 CMTM1 MAPK11 CCL20 IL12B CCR9 CXCL12 IFNAR1 CCL19 PSMB10 SIRT6 USP2 MAPKAPK5 DOCK10 TAFA4 GZMB SPHK1 OSM GDF6 BMP15 IL38 CEMIP2 IL10RB TOLLIP TCF7L1 BAG4 CX3CR1 MAPK14 IL36R TBX21 FCAR GDF7 HMGB1 STAT6 CHI3L1 SELE LILRB4

Column: 4390789.f2.xlsx-cytokine_gene-symbol
Caption: Additional File 2: summary of Cytokine-Chip (.xlsx). The information of probes and the annotation of gene in Cytokine-Chip were described in this file  Click here for additional data file
Genes (633): ZBP1 KLRD1 CHRDL2 PTPN7 WARS1 TNFRSF10B CD74 PSME2 CCL25 ESM1 XPNPEP2 LTBP3 CCL3L1 IFNL4 TRIB2 GDF11 MX1 CMTM2 IL10RB TREM2 ACVR1B ZFYVE16 FBRS AREG TNFRSF10A NFE2L2 GDF1 UXT SMPD4 ACVR2B IL33 IL17C CEMIP2 TGFBR3 TOLLIP CXCR3 TANK IL10 TNFRSF14 SPP1 SOCS1 ORM2 GPR15 ACKR2 IL1R2 IL22RA1 IFNA10 CRLF2 PRKRA IL19 FXYD5 PPARA CMTM6 CMTM8 IL22RA2 MAPK11 CCR2 DEFB4A CXCL10 IL31RA DYNLRB1 MAPK14 EDAR IL17A MAPKAPK5 CCL22 IL18BP ACVR1 MAVS PYHIN1 NLRP3 UGDH OTUB1 CCL4L1 PSMD2 SEPTIN9 DUS2 TLR7 IRF4 IL36B SCUBE3 GBP2 NLRC5 OAS3 P2RY6 CASP1 DEFB114 IL25 PSMB11 IRF5 HGF TLR1 PTX3 CAMP CMTM5 SELL IL6R PIBF1 CD274 DAPK1 FAM3A TRAF5 IL17RA HAVCR2 DOCK1 INHBE SIRT6 CCL17 TLR4 ACVR2A ABCE1 C5 CSF1R PTGDR2 CXCL13 NFKB2 IRF2BP2 GBP7 CCL2 SIKE1 CSF3 IL15 TNFSF4 MOB3B IFI30 NR1H2 IL5 FCAR TNFSF10 PSMB9 PF4 LILRB4 AMACR RPL23A CD109 IL10RA CCL21 IFNGR1 IL26 IL34 NFKBIA IP6K2 STAT2 PSMB8 IL9 IL20RA TNFRSF1A IL7R BAMBI HAS2 CCL15 IL2 PMEPA1 LEPR IRS2 ASPN INHBB CXCL17 HP CCL3 TSKS LILRB1 NOG STAT3 GZMB GDNF IFITM3 OPRL1 CCL20 TRPC5 BCL2A1 NSMAF LEP TGFB3 ALOX5AP TNFSF14 CCR6 CCRL2 IER3 NFATC1 CHUK FASLG RTEL1 SELENOS ARTN IL15RA CASP12 CMTM1 KLRB1 ITGB6 ATG16L1 HMGB1 CD28 CCL28 CCL16 OAS2 SOCS2 BABAM2 CXCL12 GPI NMI DOCK2 LTBP1 LTF TNFAIP1 PCSK6 IL37 CASP5 TYK2 BAG4 CHI3L1 RPL13A CCL3L3 XIAP STAT5A TAB3 CD70 CALM3 C4A PSPN DDX60L AGR2 LEFTY2 RNF41 BMP10 IFNK BMP3 DENND4A IL6 XCR1 SMAD5 ALOX15 GDF9 CMTM3 CXCL3 IFNB1 PSMB10 KLF10 IL27 TNFAIP3 TNFSF9 ANXA1 TAX1BP1 SP140 PTGDR CXCL1 UBA7 VPS39 TNFAIP8L2-SCNM1 NR1H3 PTAFR BMP7 NFATC4 HRH4 GDF10 SCGB1A1 LIF TNFSF18 TRAF3IP2 SNIP1 MX2 CCL24 BMP5 IL9R NLRC4 TNFRSF17 CXCL8 CCR3 TNFSF13 CCR10 CCL18 JAK1 DOCK10 STAT5B SARNP SELPLG XCL1 MMRN2 CSF2RA TDP2 MKNK1 YARS1 IL11 STAT6 NLRP7 MAPK13 CCL13 LGALS3BP BIRC3 DAP BMP4 IL12RB2 TIMP1 IFNA21 IL4 FPR1 GBP6 BMP8B IL7 TAFA2 IL21 AZU1 TNFRSF6B CXCR2 MIF CCL19 CEBPD PYCARD LITAF MPL CCR9 ENG PTGES OTOL1 LTBP2 MNDA NLRP12 CARD8 GBP1 INHBC NUP85 IL36G RNF111 LEFTY1 CD164 MLKL CKLF LTBR NFKB1 CLEC5A CCL7 TGFB2 CXCL5 TLR2 ITGA1 STAT4 IL1RN IRF7 IL1A KLRF1 IFRD1 AIMP1 CSF1 IFNG MEP1B FADD AMH OTUD5 PLA2G10 GDF5 IL17D PRDM1 GDF2 CTF1 TRAF6 SOCS3 IFNGR2 CCL14 KLF14 SPPL2B ELAC2 CER1 CCL4L2 CCL4 MFRP ADAM17 GDF3 A2M DEFB103A CSF2 IL32 CRLF1 IFNLR1 IL17F ORM1 IFIH1 KLF2 IFI16 TNFRSF21 IL18 TNFRSF13B ADAM15 PTGES2 BIRC2 ELMO1 TNF MSTN DCN MAP2K6 ULBP2 PLCG2 TICAM1 IL20 IRF6 MAB21L2 OTULIN NLRP4 ALB IRF2 CXCL14 ITGA4 PLA2G4A VCAM1 IL36A TBC1D3B SELE GBP4 TAFA1 EREG IL11RA CMTM7 CCL11 CCR8 CRIM1 CXCL11 CX3CR1 TRIM22 ALOX5 TRIM68 SMAD3 LILRB2 HAS1 TNFSF12 ACKR1 KDM5A PSMB7 MYD88 DNAJC3 USP15 OSMR F2RL1 REL LRR1 ADAMTSL2 GBP5 IL21R NRTN TOR1AIP2 PPBP PTPRC CCL1 IL17RB NFKBIZ NR3C1 DAZAP2 TNFSF11 IL16 BMP6 JAK3 CCR1 IER3IP1 IL18R1 LST1 IFIT1 SLC11A1 DAP3 KDM6B IL13 TNFSF8 GDF15 EDA2R CCL27 LTB CD163 FURIN PSME1 CLEC4E PCGF2 IL36R TRIM34 PLA2G2D NUCB2 IFNL2 USP18 BMP8A NOS2 SNX6 HERC5 MAPKAPK2 TNFSF12-TNFSF13 TPSAB1 IFNL3 CXCL2 CMTM4 NODAL CCL8 AMBP IL23A IL6ST CXCR4 SAA1 RNASEH2A NOD1 ROCK1 GTPBP1 CRP BMP15 CEBPB ISG15 HPGD AXL MAPKBP1 SAMHD1 CD40 TNFSF13B IGF2R ELANE TLR9 TLR5 IRF3 CCL5 CD80 IFNW1 TSC22D3 CCNB2 FKBP4 BGN IFNL1 DDX39B TIRAP OAS1 IFNAR1 SPHK1 IL3RA TLR6 IL12B HSP90AB1 IL36RN BMP2 ABHD16A CKLF-CMTM1 OCLN FBXL19 LEMD3 RPS6KA4 STING1 MRAS TAFA4 RNASEL SULF2 IRF8 NLRC3 LIFR IFNA2 TNFAIP6 STAT1 SMAD2 IL12A CRADD ERG OPTN TLR3 IL17B IL18RAP TFE3 IL27RA CCR5 CCR7 PI3 PTPN1 IL24 ABCF1 IFITM5 CXCR5 SYNDIG1 CCL26 S100A8 LTA TSC22D1 MAP2K7 TGFBI FFAR2 CNTF TLR10 CXCL9 SIVA1 RIPK3 SKIL LTBP4 C3 ACKR4 IL3 NLRP10 EPO EDA INHA JAK2 IKBKG IFI6 OGN TGFB1 CCL23 TAFA5 SOCS5 CLEC6A IL33R AGER TEC IL5RA TBX21 LILRA5 APOL3 IL17RC TAFA3 OSM IFNAR2 IRF1 AGT FREM1 TSLP NMRAL1 USP2 TNFSF15 AIF1 IL38 TLR8 PF4V1 IL1RAP PTGS2 GDF7 PPP1R16B CCR4 IL1R1 INHBA TRAP1 ZFYVE9 TGFBRAP1 TREM1 IL1B EBI3 GDF6 TNFAIP2 TCF7L1

Column: 4390789.f1.docx-1-Seed_gene
Caption: Additional File 1: a document (.docx) contains all supplementary figures and tables  Click here for additional data file
Genes (15): JAK2 IL18RAP MYD88 IFNG HP IL13 CCR5 IL18 CD163 ELANE TRAF6 PPBP CCR2 NOS2 VCAM1

Column: 4390789.f4.xlsx-differences_in_DMPs-geneid
Caption: Additional File 4: the differences of DMVs in CpG islands across the three AIDs were listed in this document (.xlsx)  Click here for additional data file
Genes (73): NLRC3 TIRAP TNFSF11 ITGA4 JAK1 CXCR4 PTGDR LEFTY1 PSMB8 DAZAP2 KLF10 NFE2L2 OAS3 CMTM4 IL15RA TRAF5 PYCARD BMP7 CTF1 LTBP4 PSMB9 MX1 IP6K2 CMTM2 LEFTY2 PTGES STAT5A SNIP1 SEPTIN9 LTBP3 MAPK11 F2RL1 CD164 AMH TAFA5 IL10RA IER3 CCL25 AXL IL27RA NLRC5 FBRS PF4V1 NOD1 FBXL19 TSC22D3 LTB ULBP2 IL6R USP2 ADAMTSL2 KDM6B PPP1R16B TNFRSF21 KLF2 TAFA2 IRF8 NRTN PTPN1 TOLLIP FURIN IFNGR1 CMTM6 BMP8A DYNLRB1 STAT3 STAT5B AMACR TNFRSF1A NFATC1 NLRP7 GDF11 IRF7

Column: 4390789.f4.xlsx-differences_in_DMRs-overlapping_promoters
Caption: Additional File 4: the differences of DMVs in CpG islands across the three AIDs were listed in this document (.xlsx)  Click here for additional data file
Genes (8): TNFRSF1A CMTM5 IL21R IL32 IL10RA CCR6 TNF OAS2

Column: 4390789.f5.xlsx-DMPs-geneid
Caption: Additional File 5: the similarities of DMVs across the three AIDs were listed in this document (.xlsx)  Click here for additional data file
Genes (71): EDAR NFKBIA MX1 TRIB2 NOD1 TGFB3 CXCR4 OAS3 NMI CRLF1 TNFRSF10A OTUB1 F2RL1 RNF41 LTB TSLP DYNLRB1 PSMB8 PSMB9 IRF5 AZU1 SEPTIN9 IRF4 INHBB LTBR IFNGR2 PTGS2 ULBP2 OPRL1 NUCB2 PMEPA1 FURIN IFITM3 HERC5 DAZAP2 GDF11 CMTM1 TNFSF9 MAP2K7 IRF2BP2 PRDM1 LTBP3 GDF7 IER3 ELANE PTPN1 SCUBE3 TOLLIP RNASEH2A IRF6 MRAS RTEL1 TLR5 LEPR JAK2 USP18 IRF7 CXCL1 FKBP4 IFI6 ADAM17 INHBE EDA KLF10 PSMD2 CXCL3 SAMHD1 IGF2R HSP90AB1 NFATC1 TRIM68
